Paper: PMC11761939 (part 2 of 3)
Source: Rummagene, which extracts columns of genes from supplementary tables. Genes are given as human symbols even where the study used another organism, and not in the table's order.

Column: mmc1.xlsx-Table_S4-Unnamed_2
Genes (966): ANGPTL1 BMAL1 HSPA5 UBTF CNPPD1 RNF26 EPHB6 APC2 SLC44A2 NT5C3B CHIC2 MAPK12 AKIRIN2 KCNK3 NCOR2 FBXL7 NHSL2 ARHGEF33 SLC13A1 DNAJA4 CLDN19 CDCA4 COPB1 SOCS6 NCBP3 HOXD9 ST14 GPR62 DNTT PARVG RNF103 CD40LG ATP8A1 TGM4 STMN4 DOC2B ETV5 GABRA5 P3H1 GRM7 CLRN2 ETV7 PPP2R2A MITD1 TAPBP TUBA1C LAPTM5 DDX60 GRAPL ANGPTL7 ANGPTL4 P2RX7 ISL2 ASCL1 LPAR2 LTBP2 METTL8 PDIA3 MAPK8IP2 BCL2A1 HELZ2 SMOC1 OSR1 UPK3A CCL19 UBE2S CKMT1B STAT3 PFKM POMT2 MLC1 NUDT21 FZD2 ARID5A KAZALD1 NOTCH2 ZNF451 PRELP EDRF1 NFKBIE DLX3 TRIT1 ACAP1 AGAP1 HOXD3 CLVS1 STK32A COL6A2 ZNF503 TNFRSF18 SLC16A4 PLA2G7 HS6ST1 TUBB2B CTSK RAB17 FYB2 PRDM8 PXK WDFY2 SLC18A3 NPC2 SLC39A10 TMEM53 RNF144B CHRNA4 SHISA3 TPM2 C1QB NR2C2AP CDT1 RBP5 MYMK ATP6V0A2 CDKN2B NEUROD1 CHPF2 SLC2A5 NBEAL2 SUCNR1 FANCA FAM180A SSTR1 DUSP5 ADRB2 ITGAV SSTR2 NCKIPSD KMT2E ARPC1B TBXAS1 RELA S100A4 GPR12 MAP2K3 NET1 SPI1 ZFP36L2 SEPTIN5 ZFP36L1 PTGER2 MAFA CRHR1 CRIP1 CLEC16A CDX1 SP5 LY6E EMX1 PLD1 TYR RARRES1 SOX14 DRP2 MACC1 CPN1 VIT PCDH8 TBX1 HOXB3 JDP2 SPIRE2 ACE SLC7A14 SRC SMC1B MMD2 CPLX1 ATXN7L3 OST4 NPM3 LRAT MGST2 LIMD2 COL25A1 PHOX2B SLC16A8 PCDH12 TNFRSF1A ZBTB49 PIGT SNPH RGS14 TMED3 SEPTIN3 DLL1 SLBP LRATD1 THY1 HYAL3 TMEM37 WBP1L RHOT2 NAPB KCNJ15 PLXNA2 ARL11 RXRG PTAFR ATXN7L1 LIN54 IRF1 PDGFD MYL1 HTR2B AGTR2 RHBDF1 TMEM125 LRRC52 OR8D4 TCERG1L SC5D BLK TOM1L1 RFX5 PTGER4 PPRC1 PLIN1 CD151 B3GNT4 DHX58 MYL4 ADGRD2 P2RY6 C1QTNF5 MLKL LIMD1 CYP26B1 NFKB2 HHEX MGP SULT4A1 MTSS2 BRINP2 GRIN2C SYT9 OLIG2 ARSI TNIP3 APOA1 NPBWR1 PADI3 CD80 MOB3B CD200 LYG2 CSF1 HTR1B SHF KRT17 HOXD8 CYTL1 SMARCC2 TLR3 RHOG ASH1L SPRY4 WNT4 VSIG4 ZDHHC22 TMEM123 SERTAD2 BDKRB1 IFI35 GDF11 GJA9 TAP1 FKBP8 CLDN1 MINDY3 GPNMB SERPINE2 SLC38A10 WNT2B TK2 TRIM29 AZIN2 RGS8 CRMP1 PCBD1 LAMB2 PTK2 GJB1 NAB2 DUOX2 LGI3 PFKL SFMBT1 NSG2 UHMK1 CRP ZYX TRPM1 ACTB IRF5 DUSP4 KRT14 MLANA MYD88 SCUBE3 CTRB2 APAF1 WIF1 SCPEP1 TWIST2 C3AR1 MARCKSL1 PRDM6 ATP10A SUV39H1 SCN2B SLC22A31 P2RX4 HEYL S100A11 CASTOR2 OAF RSPO4 CHST3 TEX12 SRPX HOXA2 LOXL2 YJU2B PRRX1 NRROS PSTPIP1 DHRS3 LAMC1 C1QL1 CTSC CCL4 CXCL12 ZC3H10 SLCO4C1 CELF3 PNMT IL1RAP EGR2 SOX8 WNT2 TRIM8 SUGP2 NUP98 NEUROD2 PLA2G4A GRIK3 UBQLN4 TMPRSS9 SRMS MPZ FIBCD1 ZNF384 SLC38A1 TSKU SLX4IP COMMD8 RNF41 SCAMP2 KCNMB1 CALHM6 TRAFD1 IFIH1 CHAC2 VTCN1 SDHB SYT7 EGR4 ZNFX1 CCDC167 PLPP3 SCTR KCNJ6 CYP11A1 AHDC1 GABRG2 ENO2 FUCA1 GLI2 LRIT1 DUSP6 NCF4 ADPGK MSX1 CREB3L2 THYN1 RET PLCD4 CALN1 CD8A MLXIPL TRIM25 SNAI1 TNFSF10 IL6 CBLN2 ISLR SALL1 KAZN HGS IFITM5 ID2 PCP4L1 MLPH ZER1 MT4 SACK1G GBE1 SIN3B ACVR1C AEBP1 BTK BPIFB3 RLN3 LRRK1 NGFR GPAT4 PIK3R5 CHRNB4 CD34 SLC10A4 APBA3 MFAP5 CARD10 STAT2 GNG2 CDON CDKN1A ELL2 SPRED1 GPATCH11 BCO1 CLIC2 TNR FHIP1A TRIM35 DNAJC1 AGTR1 KCNJ5 PITX2 DTX1 SUPT6H PROK1 B3GAT2 HAS2 FAM184A SSTR5 CALHM2 EVX1 ERP29 EHD2 S1PR2 FASLG IRF9 MAP6 TFF2 ALOX5AP WSCD2 VIM AP1S3 MFSD12 USP25 TREM2 HOXA3 PARP9 ZCCHC2 GHRH SLC13A4 MTCL2 TLN1 CSRNP2 RASSF10 DNAJC12 C12orf75 GPR27 MLLT11 IFI6 NHERF1 NMBR CNOT9 GIMAP1-GIMAP5 TOR4A TNFAIP6 TMEM59L DSCAML1 CREB5 PCDH10 BCL6 SPAM1 SCT ITGB3 FMOD CLPTM1 IRX1 KIAA1217 FBXO44 CCNT1 LRRN4 B4GALT1 GSC ASPN FAM131A MSH3 PLEKHN1 ADAMTS5 CH25H SLC35C1 HS3ST2 HMGA1 PAX1 TBC1D25 PHF11 PIAS3 LMBR1L JAKMIP3 MTHFD2 EIF4E3 GCHFR MGAT4C SMCHD1 PRRX2 STEAP4 SLC5A7 SLC1A4 NEU4 MIPOL1 DMRT2 CD1B TAPBPL PRRC2B PHF5A C1R TUBB3 PTPRR BTG2 TMSB15B SV2C FRMD4A LY96 TMEM51 CAPN13 NSG1 LDLRAD4 OCA2 FLRT2 ADAR TGFB1I1 C1QTNF8 FAIM2 NUAK2 AMER2 HOXA4 CCN4 BRPF1 GNLY MX1 FST DIPK2B FAH TNFSF15 DDX27 GMEB1 NBL1 HSBP1L1 STING1 SLAIN1 MOV10 NMI SERPINH1 DKK1 ANKRD55 DACT2 ZPLD1 AADAC PHC2 GSDMA LYSET GCC1 CTSH DDX23 DYNC1I1 POU3F1 HPSE IGF2BP3 SLC17A9 IGFBP2 BTNL2 FHL1 NOC3L GNPTG MAP2K7 PIP4K2B HNRNPA0 GFPT2 PRAG1 ARHGAP26 DRAM1 SLC2A6 PPEF1 ADGRG7 RUNX1 SORCS2 FOXJ1 TYRP1 S100B NACA PIERCE1 ART4 DCT CRISPLD2 LGR6 LPAR6 NMNAT2 PMEL NETO2 SMAD3 TFAP2B WIPI2 ERBB3 LIN28B CSPG5 BRINP1 PLA2G6 MAST3 VDR EFHD1 PLAC8 ENTPD1 RASA4B MAFF KIF5A IL22RA1 FSTL3 CNPY3 SLC4A8 MTMR3 CHRNA3 FOXD2 C1QA C1QL2 ARMC3 GJA3 LIPA BARX1 NCOA2 CWC27 AUTS2 CSRP2 AP1B1 HOXB2 ISLR2 SEMA4G HAPLN3 IRF7 SEMA4C KSR2 ARPC4 NKX6-1 IGFBP1 PSCA LPAR1 DBN1 IFIT5 ATG9A DRGX CDKN2A FOXG1 RNFT2 IL18 DHODH TMEM100 HSPB1 CYBA C2CD4C DOK4 HPCA RBM43 AGRN GDPD4 SNX10 SNRNP48 RAB20 PRCP RNF8 NAAA DBX2 ELK3 PDGFB NIPAL3 MPST IL10RA SYNE1 RGS19 SLC7A4 KCNH2 RIPK2 BCL2L14 MFNG HMX3 DGAT2 LASP1 EDA2R NAA80 ALX1 CAMK2G LSAMP CSNK1G1 MST1 CX3CL1 ONECUT3 GLI1 KLHL10 FASTKD1 FGF13 CNP PTF1A PIGC S100A16 HES4 COL9A3 MALL CRLF1 SHISA5 PTPRN IL4I1 STRA6 TMPRSS2 MANF GAS1 CYB561 P3H4 ZNF521 S100A12 PARP3 VCAN RPS6KL1 NEFM OLFML1 PARP12 HACD3 RNPEPL1 AMIGO3 DENND2D KCNK5 HIPK1 PIGA OLFML3 PTGES RDM1 TNFAIP2 BMPER ADORA3 NECAP2 PLPPR5 RHOBTB2 DMP1 NFAT5 FCER1G ITGB5 KRT13 WLS CPM PDLIM4 SIN3A SOX10 RAB7B SEZ6 C1QL4 NKX2-3 TMEM203 LINGO3 SOCS1 USH1G WNT5B GJB6 MINAR1 THEMIS2 ZP1 TM4SF19 CACNA1E FAM20A EDEM1 LAMA5 NHLH2 VSIG10 RSPH6A CHAT MED13L RARA NCF2 CASP9 MOB3C EIF4G1 BRD2 HSPB8 CPEB1 MROH1 LRRC15 HERPUD1 ZNF704 PMAIP1 TGFBI SAMD11 RPA3 MYO1A CIDEC USP35 RRAD ASS1 HOXC4 SRGAP3 GAP43 UNC5C G0S2 LRGUK COL13A1 CHRD IER5 CNDP2 SDC4 DTX3L TASL UNC93B1 SGSH MAB21L2 ZNF385B SYNRG COLGALT1 MAP3K14 SIRPA KCNAB1 MTA2 CMPK2 CLSTN3 SYNC MMP7 PLOD1 GFRA1 GAD1 TSPAN10 SERPINB1 POLRMT SIGIRR TEAD4 ZNF687 AGMO MXI1 SORCS3 CTSS PDE8A HOXA6 SLCO2A1 ACLY FAM180B LMO3 ARRDC1 UNC5B GIT1 ETV6 SUGP1 CDC20 MPPED1 MMP1 ANKFN1 KLF5 TNS2 SEMA3B SPECC1L BLTP2 HTR1A ZFYVE27 RND3 ZC3HAV1 STAT1 GTF2H1 LRRC8D DOK1 KPNA7 SRSF10 NRP2 SNCG TGM2 CDH17 WASF2 ADAM8 CHERP PPIL4 PGAP2 TOR1AIP2 OXTR PANX1 SLAMF8 RIPK4 MYCT1 EIF5A2 RASSF7 TMEM39A SOX11 SIX1 HERC1 DBH KCNC2 CACNG3 WFDC1 RND1 C1orf159 GPR137B TIRAP GPATCH1 NGF FAM167A NTN3 DUSP7 HBEGF IQSEC3 STMN3 KANK4 UBALD1 UBE2QL1 PSTPIP2 SBK2 VIP YJU2 FIGNL2 AAGAB PNPLA2 AMOT BCAP29 POU3F4 SGIP1 VSNL1 DEDD CYP39A1 CLMP EXOC3L4 AP2B1 ASB18 NAB1 CRHBP CORO1C IL22RA2 MIER1 SECISBP2L DAG1 ZNF703 NHSL3 RFLNA PAPPA2 APBA1 CACNA1B SPATS2 FOXF1 TLE3 C1QC PROK2 PACSIN1 BATF3 GCH1 THRSP ELOVL4 ACKR4 TSPAN19 SOX9 TTLL9 FZR1 CCL17

Column: mmc1.xlsx-Table_S4-Unnamed_3
Genes (163): NDC1 BST1 ALX4 HSD17B10 KIAA1549L ERP27 SHANK2 CCN3 EREG GREB1 MATR3 MC5R ZC3H12A EGFL6 TESK2 TBX15 CHODL KIF18B CER1 HPGDS PKD2 TTC17 TNPO3 OTOP2 DGKB CCK TRUB1 FOLH1 SOD3 NMB SNX12 IL12B TMEM108 TRMU TPO ISM1 TST CLPS DIMT1 PTGES3 INA SMOC2 ANKRD50 MTURN HIP1 IQGAP3 CLXN MBTPS2 RAB43 MDFIC2 KRT222 MPZL2 F13A1 GRB10 COL8A1 C9orf72 ZNF76 GNGT2 MAPKAP1 ATP11A PRR16 ST6GALNAC5 VCL MEOX1 CLMN CENPH ANKS3 TNMD SLC25A11 XKR7 CCNB3 IFT38 LYSMD4 FAM107A MOGS SCN3B CRB1 CHRND SNRK ALPL GPR149 GJB2 SVOP TMEM71 CALHM5 VWA2 IST1 DNM1 EHMT1 CDH7 TTLL1 SLC27A6 TNFAIP1 SS18L2 TMEM196 MATN4 PPM1H OTULIN ABHD2 KRTCAP3 AASDH ITGBL1 ADAMTS17 RC3H2 KIFC1 NTSR1 MATN3 PYCR3 LOXL4 ZNF652 NIPSNAP2 MRPS2 SPOCK1 PITPNM3 PTGS1 NR2C2 FLT3 LUM E2F7 ZMAT4 PLCB2 EDIL3 CTAGE1 MED19 SLC16A14 SGCD DFFB STAMBPL1 KIF7 RAG2 VPS13D FOXRED2 TRPM3 IMMP2L MAGI2 INHBA PCDH1 ANGPTL5 M6PR ACAN CEMIP SLC6A7 ZBTB21 SFRP1 SNTG2 CEP68 PLBD2 SMARCAD1 CD9 ENPP2 GABRG1 DCSTAMP C6 NFATC1 VPS29 RNF113B PTK2B SUSD5 LYPD6 RERG KIF18A NABP1 PPM1F

Column: mmc1.xlsx-Table_S4-Unnamed_4
Genes (84): TSC2 CD8A FBXO34 EPHA4 PXDN NECTIN4 CACNA2D2 PDAP1 DUSP15 UBE2T OPHN1 GGT7 HADHB SMTN SLC30A2 SPON1 PDC NPNT SIX6 RETSAT MPG CLRN3 B3GNT9 EXOC6B DOCK5 TGFBRAP1 SCN4B SGO1 FABP1 FIG4 IMMP1L KATNAL1 METTL21A SLC27A4 REC114 HSPG2 DNMT1 DNASE2B CORIN MYO18A EFCAB14 CEP104 INPPL1 SLC38A7 ECH1 SARDH RIPOR3 HAPLN4 SNX30 NCAN DOK3 ERAL1 KCNA2 GFOD1 ERCC6 GIT2 STK31 SRP72 ZC3H14 LRIG2 CNOT7 NDST1 HEBP2 NCAPH2 CNTN1 SLC25A19 TLN2 PHF21A CRYBA4 SEMA3E ADCYAP1 SOX6 PLAGL1 ADAMTS8 ITPKA CAPN5 SLC2A9 KLHL34 UNG KCNIP1 SRBD1 TP53I3 ADGRL3 FOXP2

Column: mmc1.xlsx-Table_S4-Unnamed_5
Genes (72): ZC3H8 CD4 KIRREL1 PTPN6 CYTH4 TPM3 IGSF1 CD247 TGFBR2 CD86 MYRF HLA-DMA XCR1 NBN DSTYK GSTA3 LCP1 CNN2 MYO1F APCDD1L HCLS1 ZAP70 NCKAP1L SF3B4 CD74 ENTPD7 COTL1 IL2RB SAMSN1 FUT4 AOAH PLCXD1 CD3E P2RY13 TNFRSF1B CST7 AKAP11 PHACTR3 IGFBP4 CCR2 FKBP10 KIF26B TAGAP IRF8 PRKCB DOCK10 SMARCD2 CRTAM FANCB RAC2 CERS5 LAG3 XPO6 CNTNAP1 XCL1 ITGB2 CENPP CYSLTR2 CD8B2 GPR141 CYSLTR1 UBASH3A ATP7A CCL5 WNT11 LCP2 TLR4 DAPP1 CLCC1 LPAR4 GMIP KNSTRN

Column: mmc1.xlsx-Table_S4-Unnamed_6
Genes (5): GIPC1 SLC29A4 MARCHF3 PRUNE1 ZNF341

Column: mmc1.xlsx-Table_S4-Unnamed_7
Genes (65): CEP350 SCAF8 ERC1 FAM241A GAS7 BLTP1 PACS2 RAP1GAP FANCF MDN1 FBLN2 SLC25A3 VASN ZNF512 TECTB ANKRD2 MYO6 HHAT GPRC6A PLA2G1B MADD CPA6 TMCC2 CPB1 TELO2 LRP2 FOXN4 SLC6A18 CNGB3 WWP1 ARID1B IRAG1 BBOF1 ZMYND10 KRAS ATG10 PDE6C FRY GTF3C1 ANKRD26 TRANK1 CDC42BPB RALBP1 ITSN1 RPL3L SYCP2L ASTN2 TERF1 MPP4 SLC39A6 DGKD HOXA13 KLHL41 AGO3 ZMYND8 ST8SIA4 KIAA0753 VIPR2 TOPBP1 OSTN BSND WDR11 CCNL1 NFKBIZ CMTR2

Column: mmc1.xlsx-Table_S4-Unnamed_8
Genes (66): SSC4D RBP7 TMEM229B NPY1R NTNG2 ANKEF1 HNRNPU USH2A GRIN1 NELL2 LECT2 STRN RASGRF1 FAM117A CPT1A WNK1 C8orf88 KIF13A NDUFB3 C6orf58 SLC1A3 MARCHF11 ACTA2 ARHGEF18 PCK2 ABCB11 GPRC5C CCDC3 SPMIP7 AQP3 HOXB6 TAAR2 NABP2 STIP1 MISO1 BEGAIN GPR161 LRRTM2 CACNA2D1 CCNL2 GARRE1 LUZP2 MSMO1 FYTTD1 KCNJ16 PEBP1 AGR2 HTR2C MYLK3 CHRNG DEFB4A SCN3A HEPACAM2 SCN2A PRDM12 CYP2C18 GTPBP4 NMNAT1 FGF8 SFTPA1 BNC1 ADGRL2 FABP4 CGGBP1 IGFBP3 LMX1A

Column: mmc1.xlsx-Table_S4-Unnamed_9
Genes (373): SRF IL6R GDF9 GAL TOMM7 CCDC149 PFDN1 DNAJC5B LLGL2 RPL36AL CALM2 SLC27A1 STARD3 UQCC5 ILKAP R3HDML MRPS16 SLC66A1 ACACA PIN4 ZBTB7A CDC26 HYAL2 HKDC1 NDUFS8 NTMT1 GLRX TPD52L1 RPL37 SPCS1 RUNDC3B RPLP2 C1orf115 CRCP CUTC SUPT4H1 RPL19 RPL30 PHPT1 NDUFA13 PCSK4 NME1 SNRPE RPS15 CHAC1 RPL37A BTBD3 NXPH3 ODF2 CCDC28B SF3B5 GATM IMP3 STX8 COX17 RPS19 PHETA1 RPL31 NR0B2 RUVBL2 RGCC ENY2 NELFE COQ3 SNAPIN PPIB KLF8 SDHAF2 BAALC ANTKMT VSX1 MAP3K6 KCNIP2 HACL2 GPX4 NDUFS5 RPS8 RPS26 DRC4 MRPL40 MRPL9 SH2D3C HOXC9 IFT43 ABL2 SAMD10 HRH2 PRLH CCM2L QPRT MRPL54 SYT17 HYAL1 RPS27L FAM174C NAXE TMEM141 MIDN CAMKV SNTG1 CHURC1 RGS1 RPL39L SEMA3G TOMM6 CAPN1 QNG1 ACOT7 COMMD4 MTHFS ITGB1BP1 GNG12 TXNIP SERTM1 MICOS10 EIF4EBP3 TEKT1 TP53RK SLF1 PCYOX1L NDUFV3 NMRAL1 NQO1 PIGX SMIM15 NDUFA1 THEM4 NDUFAF8 EXOSC1 ZSWIM7 ROMO1 CHMP1B FOXRED1 MTFR1L MRPL24 LRRC74B MRPL57 MICOS13 PEF1 DUSP1 RPL11 LAMTOR2 NR4A1 PRICKLE2 UPK3B SARAF DUSP12 RFX8 NIP7 TSEN15 TIMM44 RPS10 SNX17 NOB1 DGKZ RAD51D ZNF513 YAE1 SAMD7 PIGBOS1 NIFK MRPL33 RPS27A LIPH CDKN2C SUOX SEC61B SUMO3 NUMB P2RX6 LRRN2 PFDN2 PFDN5 BCL2L1 BAG1 RAD9A TSC22D4 LRRC73 COMMD1 ZBTB45 SMIM29 WDR37 SETX FOXG1 COX7B URM1 DNPEP SHOX ECHS1 NAXD PPP1R1A TATDN3 INAFM2 IFT25 DNAH1 ZNF414 CHRNA1 PLAC9 PPIL1 TALDO1 SHOC2 GLTP GUCA1B LRIT2 MRPL10 AIP ADAMTS2 OGG1 GATAD1 ASB16 CIAO1 PITHD1 TMEM258 SINHCAF ZMYND19 DMAP1 CAPZA3 CEBPZOS NDUFB6 CELA1 MRPL20 B4GALT2 NEFL DHH RPL35 IQCC DMAC2L H3C10 GPR139 TPH2 MAB21L3 HYPK SLIRP PADI1 ATP5F1D H2AZ2 NDUFA2 C1orf50 RASSF1 PIGM UQCRB CALHM3 HMG20B H4C15 WDR74 NDUFB2 CENPS KLF2 PCGF1 SNRPF PTRHD1 ECEL1 MICAL3 MRPS33 LAMTOR5 MGST1 RPS20 RPL27A TBXT NIPSNAP1 ZBTB25 RPL36 LSM1 ATP5ME PTPRS STK32B NHP2 GPATCH3 GALM DCXR TCF7L1 ACP5 SMOX ZNF593 INHA DNAJB2 POP5 AHCYL2 OXSR1 AFMID CALML3 RABEPK JUND RPL12 CTNNBIP1 NDUFAB1 GSC2 UBE2H VXN CDK5 TDRD5 SNAP25 PIN1 SPHK1 FANCI NFKBIA PGPEP1 PRXL2A SKOR2 H3-3B TEX30 FAHD2A CEP19 PBXIP1 FKBP1A HIPK3 IL19 RPS12 EARS2 NOP53 THOC3 TNFRSF10B TMCO1 CCDC134 MRPL43 SLC26A11 OTOF PLBD1 ZNF142 PTGES3L TIMM13 HMOX1 PTX3 ENHO GPC3 ANGEL1 LFNG TMEM35B UQCR10 SLC25A47 CYP20A1 SMDT1 GCDH MC1R SIVA1 RPL23 RPS3 VPS8 SCNN1B NOCT NDUFB1 H2AJ PLCL1 RPL34 PARD6A MYOZ1 STARD5 SYT2 XPO4 GPR26 OCM2 HOXA10 UBA52 ELF3 TRARG1 DNAJC10 GPCPD1 FIBIN SFXN4 PER2 COPZ1 C22orf39 TIMM10 KXD1 CBY1 UQCRQ TSC22D1 OPA3 MAST1 GADD45B RILP SPP1 CDV3

Column: mmc1.xlsx-Table_S4-Unnamed_10
Genes (133): KIF3A ADGRF5 ASB5 GRIFIN SEC23A NRXN1 IFNG CAPN9 INO80D CECR2 RNF152 PPARGC1A SLC5A11 EME2 PPFIA1 AKR1D1 CFAP44 PKD1 KPNA1 SH3PXD2A EMP2 DRC3 XDH RAB38 STIM2 MARCHF1 IPO5 OXLD1 TRAF6 GHSR LONRF3 TNFSF11 SLC20A2 APBB1IP C1QTNF6 NFYA TNNI1 HOXB8 HECTD1 HOXB7 TDRD15 MRPL4 TSHB OPRK1 KIDINS220 CSTF3 CORO2A JCHAIN GLOD5 LPGAT1 HIVEP1 RYK PTPRF MYO18B VILL SERINC4 TMPRSS3 TOP2A RNPC3 SLC5A8 B3GNT7 RNF170 GZMA ERBB4 RPP40 PGR SP6 NCOA1 ATXN1L SHROOM3 LYVE1 VANGL2 SLC18A2 SLC15A5 CACNG4 FAM114A1 IGSF5 EIF2AK2 PAH AFF2 TARP DLK2 NUDCD1 RUNX3 HMX1 WNT9B LIPC RCAN2 RSAD2 ABCB9 CNTNAP5 CADM3 A1CF IL3 CCL1 ZIC1 SH2D1B SLC10A2 HJV PTP4A3 DMRT3 DRC10 CBL ZPBP2 FAM110C SYTL3 SH3BGRL3 HRH1 NICN1 KRT24 SYNJ1 PRDM1 NKD1 ZC2HC1A ELK4 TNNI2 IL18R1 KIAA0930 ARFIP2 CADM1 ZBTB37 SART3 TNFRSF8 PPP4R3A GABRP MDM4 SCNN1D NKX2-8 BCL11B HPSE2 PAN3 WDTC1 MATN1

Column: mmc1.xlsx-Table_S4-Unnamed_11
Genes (29): MT-ND2 UFSP2 DMGDH RPL32 FLOT1 ASTN1 TBX5 OBI1 NMT1 LRRC3B IBTK DZIP1 TPP2 SETDB1 FXYD6 RBMS3 SNX4 DEPDC1B MICALL1 IQSEC1 CORO2B MTMR1 AP1G1 MDM2 MT-ND4 SOX4 KY RECQL5 ANAPC15

Column: mmc1.xlsx-Table_S4-Unnamed_12
Genes (89): MKRN2 PHLDA3 UNC119B DLX2 ABCC4 RORB ATP8B2 MID2 FBXO39 APBB1 TMPRSS13 BEND5 CUL5 ATXN1 SYNJ2 CNOT6 HCFC2 NAV2 MRTFA CKS1B SHOX2 SEL1L3 DMBX1 DCX HMGCLL1 WNT7B HOXD12 JOSD1 TAF1C COL14A1 OTOP3 BCAS1 CPO FGF6 RALGPS2 SLC30A8 FBN1 ENDOU ARMH1 TCF20 BEND3 MAPK8IP1 RCOR3 RWDD2B ROPN1L VPS54 MEX3B MLH3 ASPSCR1 NKX2-2 HNF4G SCN11A PHIP MSTN PKIG FMR1 OSBPL6 TRIM67 TANC1 ABCA3 PHF24 CD14 PMCH ALDH1A1 FAM13B SLC25A30 FAF1 CA4 DPY19L3 GLG1 EMC2 CAPN8 DNAI3 ZDHHC14 MCOLN3 ARID3B PRPH2 CFAP70 OTOL1 KCNMA1 EPHB1 FSCN1 HNRNPUL1 EN2 EIF4ENIF1 CERS6 OGDH FREM2 CXCL14

Column: mmc1.xlsx-Table_S4-Unnamed_13
Genes (123): RAB12 SRPRB WDR25 HBA1 RHAG SLC17A6 TMEM121 CLGN TRHDE POU4F2 RGS2 HHIPL2 SPRY2 HMOX2 KCNS1 IL1R1 CS GPR119 F9 EOGT DYNC2I1 IRF2 SACK1F NRG4 SUSD3 DHX40 ERN1 AP1M1 B3GNT2 DLK1 PRSS2 RO60 CLDN2 PDCL SH3RF2 HBE1 CDK20 GRK1 AGO4 NME6 KARS1 AARS2 TSPO2 DMTN FBXL15 SKA3 DCAF5 UBAP1 DEF8 WDR89 BCL2L11 ASIP TMEM79 TMEFF2 DTD2 TMEM184B AGBL1 ELOVL5 MMEL1 CRELD1 DMRT1 REXO2 KLF3 MCAT PCSK5 TMEM243 NKX3-2 NFIL3 PEX11A P2RX3 SLC4A1 ENPEP COL8A2 NUDT5 BHLHE23 GPC6 EML1 RBP1 ZFAND2A KLF9 SH3GL3 AMPH SZRD1 SFXN1 AHRR FAM8A1 CPA5 FRMPD4 PCNX4 C2CD2 SLC26A2 ATP12A TMEM144 TLCD4 AK2 CAMK2A COG3 CRISP3 PTGER3 INSM2 FBXL8 EIF4B PALB2 TAL1 EPS15 IVNS1ABP HEXA ITPR1 NPPC CITED2 UBAC1 ZNF750 CDC25B ABCB10 CDC34 CDH18 SENP8 GUCA2B LRRC58 FBXO16 SLC6A12 SLC8A2 C3orf52

Column: mmc1.xlsx-Table_S4-Unnamed_14
Genes (162): KAT6B HDHD5 RREB1 LIFR SLC23A2 ARMC9 MARF1 CNNM1 ULK1 WHRN GPR6 CCNJ FOLR1 SETBP1 NEMP2 LOX ZDHHC8 GPAM SLC5A12 PTPN21 GPM6B THRB ISL1 LMBRD2 PRKG2 CDHR1 MLLT3 PALMD DCTN4 NINJ2 JAK1 CAMKK1 ANO6 CLCN3 SLC26A9 KL ZHX2 KIRREL3 PRICKLE1 CHDH SVIL ARHGEF26 ZNF827 PFKFB4 PPP1R3D LANCL3 TPCN1 UBASH3B RNF121 CTXN1 AQP4 ABCC9 TTC24 ZEB2 AFF4 ANKRD52 NRCAM OSCP1 AGL SMAD1 FLOT2 FBXO11 GALNT10 C1QTNF12 CRAT TRADD RASL10B DPH7 SETD2 SNX3 COQ10B DPP6 ZBTB33 PLD6 ARL4C PAK2 ASB2 CYYR1 ARHGEF17 SYNPO SMAD9 GALR3 PANK1 DNM1L SMG1 KLHL8 TBX22 PTEN GABRD FSTL5 ENOX2 DYRK3 DNAAF9 POP4 VWA8 SEL1L ATP11C PIGH ZIC4 CD320 ADAMTS14 RIC8B WNT10A CLCN4 SLC10A7 FGD6 SGCG MATN2 ASPM RPP25 TRPC5 MARCHF2 STC2 EIF4E1B TM2D1 CAMK1 LDLRAD3 ITGA7 USP48 CARMIL1 KPNA5 MSLN SLC44A5 AREL1 MTMR7 HELZ NOG PSEN1 NHLH1 ZNF518B NRG1 GMFB NTMT2 SPRED2 IRX3 PANX2 BLTP3A TSLIG3B PIK3C2A DENND5B DAPK1 ZBTB18 CLIC6 OGFRL1 FER ELP2 DNER NIT1 PDE6H SPINK6 PAPLN CCNI KLHL36 ATG2B SOAT1 INTS3 SLC38A6 WRN PROKR1 NIM1K TMEM242 SLC16A13

Column: mmc1.xlsx-Table_S4-Unnamed_15
Genes (73): CSTPP1 CTNNBL1 TXN2 PRKD3 GJA10 YARS2 FBLN7 TRAF1 MTERF3 ST3GAL6 SAAL1 CHD5 SFT2D3 SYPL1 CREM LIMS2 SUSD6 OTP VEPH1 SLC6A5 FGF19 TXNDC15 PLXNB2 ACTN2 TRAPPC8 MFSD2A EEF1A1 TSHR OR52R1 BHLHE40 PDXP NDUFB4 DNAJB5 CCKAR MED12 NKX2-6 PPP1R27 MNX1 TRIM2 GRM8 MYL3 DIRAS1 LCAT H2BK1 USP2 CETP CNTD1 TTC36 PLPP5 PDRG1 CLASP1 MLST8 APEH VIRMA NKX1-2 ANK1 CARF PTAR1 MUSTN1 GSTM2 INPP4A HCRTR2 SNTN CMC2 CCSER2 SLX4 SLC24A5 FAM174B KLHL42 NR4A3 TACR1 SPRYD3 ASIC4

Column: mmc1.xlsx-Table_S4-Unnamed_16
Genes (178): HS3ST4 SVOPL CDK8 GNAT2 PIGY NOX3 RPS16 NEUROD4 PIH1D2 BAIAP2 RAB21 ADRA1B EPHA1 NUDT13 GRIK2 SLC13A5 MAEL LDLRAD1 GFPT1 SCRN1 CDC6 GNAZ EML3 STAG3 ACKR5 EAPP GPR15 ABLIM2 ZP3 DGKI PPP1R3C GDPD2 PMS1 LYPD6B KCNK12 SRPK2 TSPAN8 DGKE SIRT5 FKBP5 LXN ATP6V0A4 EFHC1 CARNMT1 PPIP5K2 SLC7A6OS ESYT1 PWWP2B MYO1H GRID2IP DLGAP2 KIF25 DUSP16 SFRP4 HVCN1 PLAG1 FGF10 TDRD1 SDHD CELF4 VPS26A HOXC10 LAMP3 FOXO6 ZBTB47 RSPRY1 SHPRH AQP5 ADSL ELOVL3 RAB33A SLIT2 SCRT1 GPA33 C14orf39 L3MBTL3 KCTD16 CCDC78 PDXDC1 PCP4 NXPH1 CXCL13 PAK3 LONRF1 MYOT AKAP6 RNF6 CYB561D2 GRP ZNF598 MAP7D2 SACK1H RSRC1 SH3YL1 VAX1 MMP10 TMEM114 PBRM1 TAF6L FBXL2 SUSD2 C21orf58 ABCB1 MFSD6 SENP7 TNFRSF13C PRSS3 SPHKAP GABARAPL1 BCOR ST8SIA1 BHLHE41 ANKRD33B RUSC2 GAS2L1 ANAPC2 SYN3 GRM1 PEX14 FLNA UBE2Q2 MOV10L1 STK17A PLA2G15 ADAMTS10 ELMO1 PLA2G5 CD72 SDK1 COQ4 FBXO43 ARGLU1 ABCB7 CLDN14 CELSR2 IL2 ABRAXAS1 WDR54 CACNG1 SCEL RHCE PARVA GDF5 RAB39A SDC3 ARL9 TRUB2 PPP1R3A GPR143 DMC1 GULP1 TIMM9 MCOLN2 NRN1L DEXI IGSF21 FAM161A DIRAS2 ELOVL2 SGK2 NPTX2 STAB2 MYOCD RFX6 STK17B GPR85 ARX UCN CD79B RBM24 SLC6A11 PGCKA1 GPR55 CALCA ABI2 SLC25A48 VAMP4 GALNT17

Column: mmc1.xlsx-Table_S4-Unnamed_17
Genes (107): BRWD1 VEZT FRMD6 SPEF2 FOXP1 EZH2 ANKRD39 SOX1 GREM1 SERAC1 SLC16A7 PFKP GAREM1 HSD3B1 NKX2-4 RMDN3 CYP7B1 FSIP1 WWC3 ZHX1 MYO1B TUBGCP3 ATG10 ELAVL2 HOOK1 IMPG2 AIF1L PES1 DHX8 PCGF5 B4GALT4 SULF1 PSMC1 DCK HEXIM1 IFT74 HPS1 DHTKD1 FEZ1 LINGO2 EMX2 PGA5 SNX29 PPME1 SEPTIN7 SLC26A7 CPLX4 HLX CNST HNRNPAB ACER1 STARD8 FABP2 SGSM1 OLFM4 KRT75 INS PPIE TMEM14A ATP2C1 NKX2-1 SMAGP KCNS2 SYPL2 POU4F1 DHCR7 CAMK1D TRPM5 C7orf57 HOXB1 YAF2 PPFIBP2 FAM13C PGA3 KAT6A FAM219B CLIC5 KCNK18 CARMIL3 CDC20B TXNRD1 USP30 GFRA4 LHX5 HOXC8 SERPINF2 SOX17 FAM219A DENND5A MEPE LRTOMT STX12 GDF6 ODF1 PTHLH LSM4 TRABD B3GNT3 HOXC12 FRMD4B RNF115 EP400 WDR90 NEK6 TRERF1 TMTC1 CCDC186

Column: mmc1.xlsx-Table_S4-Unnamed_18
Genes (29): TRAM2 COLEC11 DRD5 PDCD11 FEM1C RAB25 RNF180 JMJD4 USP36 ADAM19 SNCB SHISA6 CASKIN2 CAB39L BRD8 ZBTB5 INTS11 HMGCL TIMM8A FREM1 COL20A1 NHEJ1 KLHL23 NR2E1 AMN GALC CIB2 PDGFRA SPATA6

Column: mmc1.xlsx-Table_S4-Unnamed_19
Genes (193): ARHGAP12 SP8 TECPR1 MTNR1B MYCBP2 SMARCA1 SRR MDGA1 CXXC5 SPOCK2 TUT4 TMEM252 TTI1 CUL4A FNDC1 DIAPH3 CABLES1 KCNQ4 PYROXD2 SKI LRP1B CARD9 PJVK OTUD7A COL18A1 PANK3 FGD4 BCORL1 SLC6A15 ATG9B ADD3 SPNS2 GPRIN3 MT-CO3 SGTA SLC9A3 EML6 NEK10 PLEKHA5 AREG CLCA1 PTPRT IMPG1 TCF25 RIN2 RFX7 TSPAN18 ARAP2 RPL6 CLCN2 UTP4 NRF1 PIK3C2B PHF10 KCNH7 PPP6R2 MANSC4 DCAF10 DAAM2 PLPP4 ERI3 LGI2 PARD3 TNRC6B CDK15 EDA MC3R FHIT PRTG ROS1 CLIP1 GABRA6 ASIC2 DGCR8 PAN2 SPTLC3 TBC1D16 MIS18BP1 FOXA2 CFAP107 ZNF839 FAAP100 LRRC18 ACER3 MTMR2 OCM RTF1 PLD5 MSTO1 EBF4 STMN1 OSBPL10 DNAH10 ERCC4 GDF2 SLC4A10 PAQR8 PPP2R5D GAD2 TRIM33 RPS6KA6 UTS2B MYOD1 GPATCH8 TDRD12 RSPO3 APPL2 CLOCK LOXHD1 COPS7B ZNF366 TESMIN SIM2 GLYCTK SH3RF3 LRRFIP2 RGS9 DISC1 TMC1 SNAPC4 AKAP19 DRC11 ARF6 IL1RAPL1 B3GLCT IL5 THOC2 ADORA2A SEC16B SLC7A2 IPO11 IL4 LHX3 TMEM248 POGZ FGFR2 MYO5C PNPO MYCBPAP ITPR2 CTTNBP2 SEC22C TBXA2R PDCD7 USP53 PLA2G4F MACROH2A2 SACK1A KIF23 CARNS1 PLEKHG1 MICAL2 TMOD2 PLEKHG7 HPS6 CRYBB1 CLDN18 ZWILCH NECTIN3 CRACR2B PANX3 MOK PTPN3 BMS1 RNF216 BARHL2 RNF146 MCTP2 EGFLAM SMURF2 SYF2 HMGXB3 TMEM63B SLC5A1 PRUNE2 SEMA6D AGPAT3 MEGF11 VMO1 RGS13 PLCG2 ARHGEF7 LCT R3HDM1 DNAH12 EML5 LMOD3 SPTAN1 SHH C5 SIM1 ITPRID1 ADCY6

Column: mmc1.xlsx-Table_S4-Unnamed_20
Genes (303): NICOL1 NEURL1B ARNT2 FBLN1 TMEM150C TIMD4 ABCA4 NOTO TIAM1 FZD3 ZC3H12C RRM2 USO1 TPX2 EYA2 LRIG3 RPUSD1 NWD2 MEOX2 EMID1 ICOS PASK RERGL DPT DNMT3A FARP1 BUB1 LAMA3 CD38 LRIG1 C1QTNF2 INPP5D TMEM26 NCAPH TMEM267 SLC49A3 NECAB1 STAP1 TCEA3 CENPL NEK2 BCR LRP12 MYH7 PLEK SLC29A3 SKIC8 PI15 EGLN3 ACMSD FXN DOK2 VSTM4 ARHGEF39 DRD2 CENPT ANKRD16 CSMD2 F2RL2 KCNJ11 NCAPD3 GLCE SLC2A10 CKAP2 PLCH1 CBFA2T3 MNT TFEC SLC9A5 RAB3IL1 GAS2L3 GTSE1 TTK CCR5 CCNA2 CAMK2N1 TRAF5 TM6SF2 MME ROR2 KDM5B NOS1 TMEM45A LYRM2 DHDDS BIRC5 ADAMTS7 TIPE1 ANXA1 RACGAP1 NXPE3 GDE1 NT5C1A TENT5C NFXL1 MED1 KATNAL2 MCM4 MAPK14 ABCA5 HEPHL1 KIF20A FSTL4 METTL18 MORN3 TSHZ3 GPR183 PPP1R3B SRPK1 SPC25 MYOC ANO5 ATP2B4 PRIMPOL PYM1 NALCN ENPP6 SLC60A1 SLC39A13 CIT COLEC10 NOAZFP PLXNC1 PLN MCM9 DIXDC1 ASTL MCM3 PBK NUF2 CDC45 E2F8 KIF2C BNIP1 ATP2A3 ABLIM3 HEATR5B KCTD3 CSF1R CPED1 QRICH1 TRABD2A CENPI BARD1 DPYD C7 SLC4A11 SLC26A5 COL6A1 PARD6G CARD11 USP20 AP1S2 GCNT1 RHOF GLRX5 FIRRM NLRC5 TRAIP PLK1 TNFAIP8 LTB4R CHRNA9 RTN4R TCAIM ZNF385C CA8 YAP1 IGSF6 MTFR2 PIP5K1B SPOPL CACFD1 SLC46A2 RIC3 PAQR9 FKBP15 DENND6B COL4A2 SETD7 LMNB1 DGUOK CLEC3B DLGAP5 P4HA2 TATDN1 MYO7A IFT22 ANO10 PARP16 GALK1 JPH3 BORA PPP2R2B ERCC6L PON1 TMED8 ATP6V0E1 FHL3 CYP4V2 AAAS ANKH EVC2 PLEKHA2 DENND3 CFD PAIP1 ESPL1 C17orf75 ADAMTS19 NUSAP1 NEIL3 KCNS3 BUB1B BTBD7 CENPW DCN STRIP1 HACD4 G3BP2 GOLM1 ENTPD3 UTP18 ETS1 CCNB1 LPAR3 CLCN5 NSMF RBP4 PLPP2 MT-ATP8 CX3CR1 NRP1 NUP210 TSPAN6 COL5A2 SYNGR3 SLC17A8 TSPAN4 AURKA LRP5 ECT2 CENPC FOXJ2 CDK1 RAP2C TAFA5 KLHL28 MELK TASOR MYO9B ETS2 NEK5 GNA13 RCC2 PKIB AFAP1L1 ANLN FUCA2 PODXL PBX3 ABCC8 ADGRD1 MCRS1 INSC ZBTB41 DIP2B IL6ST PPIC NPC1 BMP3 SP2 SOCS7 OGA SYK HSPA12A ECPAS C5orf22 AMY1A MAP3K21 CHTF18 ARK2C ARHGAP18 ZNF367 SCAMP5 CTBS TLE5 ANKRD29 ARSB SERPINF1 RIF1 FRZB CRYBG2 PHACTR2 PIF1 GPRIN2 DCP1A COL4A1 GPR34 UBE2C GRIA1 PTPRJ FAXC
